Paper: PMC3718821
Source: Rummagene, which extracts columns of genes from supplementary tables. Genes are given as human symbols even where the study used another organism, and not in the table's order.

Column: pone.0068958.pdf-1-Gene
Genes (7): ELP1 POMT2 GAA POMT1 FKRP POMGNT1 RYR1
